Paper: PMC6888318
Source: Rummagene, which extracts columns of genes from supplementary tables. Genes are given as human symbols even where the study used another organism, and not in the table's order.

Column: ijms-20-05520.nxml--CD_Marker
Caption: of CD117 and FcεRI when compared to LAD2 cells (Figure 2B,C). As shown in **Table 1**  Surface expression of CD markers. LADR cells expressed CD13, CD33, CD34, CD63, CD117, CD123, CD133, CD184, CD193, and CD195, while LAD2 cells expressed CD33, CD34, CD63, CD117, CD133, and CD193 but not CD13, CD 25, CD123, CD184, or CD195CD13CD25CD33CD34CD63CD117CD123CD133CD184CD193CD195FcεRI
Genes (10): ANPEP, CCR3, IL3RA, CXCR4, CD63, KIT, CD33, CD34, CCR5, PROM1
